Paper: PMC9729384
Gene lists read by software from the paper's tables and supplementary files (Rummagene). Names were converted to human gene symbols, whatever the organism studied; row order is not kept.

Column: v1.xml-Table_1-Gene
Genes (13): ACTG1, AIFM1, ATP2B2, CDH23, GATA3, GJB2, KCNQ4, MITF, NR2F1, SIX1, STRC, TCOF1, WFS1

Column: v1.xml-Table_2-Gene
Genes (6): GATA3, GJB2, MITF, SIX1, STRC, TCOF1
